Paper: PMC9447904
Source: Rummagene, which extracts columns of genes from supplementary tables. Genes are given as human symbols even where the study used another organism, and not in the table's order.

Column: pone.0273766.s004.xlsx-S4_Table-Gene_ID
Caption: DEGs, 1420 (24.5%) unique to musculoskeletal ageing samples and 3847 (66.2%) to NSCLC ones (**S4 Table**)  Overlapping differentially expressed genes of muscle and lung samples between musculoskeletal ageing and non-small cell lung cancer.(XLSX)  Click here for additional data file
Genes (526): ATRAID, ZDHHC2, ARMCX4, CP, HTR2B, S100A4, SPTLC1, DAAM2, FCER1G, ISOC2, CBR1, SELENOP, BLNK, CRLF1, PNMA8A, RBM12B, PWWP3B, ABCA9, SCAI, COX7A1, MRPL15, SLC1A4, C1QB, GSTZ1, ZMYM4, PLTP, TUBG1, CCDC69, BANP, TTC3, STIM2, CENPX, PTRHD1, TUBGCP4, ALDH2, UQCC3, TRMT112, TTI1, LYSET, C4orf46, ITGAV, SDHC, RGS2, CCN1, IGFBP6, IFRD2, RAB5IF, TOPBP1, MEF2A, PLGRKT, CYC1, RRAGB, ZBTB16, PLA2G7, UBFD1, TMEM237, ICE1, MCRIP2, FAM120B, RIOK2, DDR1, FRA10AC1, ARCN1, NMT2, ETV4, FANCE, IGFBP3, C1orf115, QKI, ADH1B, HOXC10, NUP107, IGDCC4, FAT1, GOT2, HOXB2, NXF3, HLF, EGFL7, NDUFB10, PLAAT1, MRPL51, NDUFB9, RPUSD2, NT5E, MECR, NDUFS6, UBXN7, ATP8B1, SMARCAD1, CTDSPL, VCAN, RLIG1, TMTC4, IL33, CCN3, DAB2, RERG, SOX9, SEMA6A, EGR1, PRPF38A, SAP18, THEM6, CLEC2B, ZBTB41, RHOD, C3, AKAP7, CISD1, GAPDH, GRAMD1C, FAM114A1, MYOZ1, MRPS17, CPED1, PCOLCE2, ATAD2, GET4, HERPUD2, CCDC167, PABPC1, ECPAS, TIMM10, THAP4, FHL2, LDHA, LDAF1, GPIHBP1, IMPA2, PPIC, RERGL, CCN5, SLC46A2, PLPP5, FGFBP2, GTF3C6, PLEKHG1, ID4, PAK6, CDC7, HIGD1B, ZBTB21, RAB10, ANXA6, MAP4K2, VPS37B, MPDZ, MCM6, ZMPSTE24, CENPU, YWHAQ, PTCD3, C1orf122, SYNPO2, COX8A, TMTC1, RRM1, XPO4, CCT5, MED13, SEPTIN10, RPL30, TENT4A, HCCS, CST7, RPP25L, ABCG1, UGDH, LCP1, SNF8, PCDHB2, SECISBP2L, NDUFAF2, TIGD2, CEP350, VEGFC, TMEM9, ABCA6, NR4A2, FOXO1, CYB5B, SCG5, H3-3A, IGFBPL1, CCS, EOGT, SCRN1, PRRG1, DRAM1, ZDHHC16, LRRC32, HRH1, ACVR1C, RPS19BP1, PIAS1, LOXL1, CHD8, YWHAZ, CASP1, CENPQ, STEAP2, FAP, HMGXB4, GPX3, PLOD1, FAF2, MRPL3, CMC2, PI4K2B, ABCC2, SUGCT, CTIF, EGLN3, SULF1, ATN1, TOMM40L, NOX4, DSN1, PTTG1, PTGES2, AIMP2, FBXW2, WIPI1, AAGAB, TIMCC, MBNL1, LCOR, C5orf34, FAM13B, NMB, DEPDC7, APOO, CHCHD1, CEP126, NKIRAS2, SFRP2, MRPS26, HBEGF, ZNF385B, ANXA2, VSIG4, KLHDC1, FIBIN, SAMD13, HPGDS, MT1H, MEIS1, SERINC1, DENND11, RIPOR2, MYOM2, SCGB3A2, NUP85, CTSK, CLEC3B, ADIRF, MCU, HSPB8, NDRG4, TPPP3, EFCAB7, PLIN3, EZH2, NARS1, GPR137C, NIT1, INPP5B, TACC3, ALPK2, HEXIM2, GARRE1, LRRK2, MMD, ZMYM1, ABITRAM, ALG3, THAP8, SMOC1, ATPSCKMT, SLIT2, SLX4IP, CYS1, HOOK2, NANOS1, RPS18, SHPRH, NOX5, NEDD8, C1QA, TARDBP, PPM1G, SLIRP, DBF4, ENC1, ATP1B2, PEAR1, TMEM147, MST1R, PDE4B, ABHD14A-ACY1, PPP4R3A, PTS, COX6C, PEDS1, DNAJB14, CTSB, INTS2, EIF4EBP1, ADSL, NOP14, MDH1, UBL4A, ACOT13, CETN3, THBS2, TIMM8B, CD302, PDE4DIP, BPGM, CIAO2A, MRPL36, KCNRG, AGT, ELL3, PROS1, NDUFS3, MAN2A1, KDM7A, MS4A4A, BTBD6, KLRC4-KLRK1, PGP, TIMMDC1, RANBP2, TUBE1, POLR2I, PGK1, FLVCR1, BMPR2, TRIM22, A1BG, POLE2, ELAVL2, CLDN12, C3orf80, MTURN, OXLD1, MTMR4, CTSO, FUT1, DROSHA, ZC3H14, MFAP4, SRPX, HPGD, YKT6, MRPS16, PDCD6IP, FBXO16, MRPS33, C1QC, RPL26L1, SLC16A6, NTAN1, CSF2RB, DDIT4L, DPY30, COMTD1, VEGFD, PSMD12, DES, RINT1, PMEPA1, ADAMTSL4, SLPI, PTRH2, NPNT, SMTNL2, NDN, AMPD3, AZI2, ASCC2, PLSCR4, HNRNPR, EFEMP1, NAA10, RNASE4, AHCTF1, STX17, ABLIM3, UBALD2, TPPP, AVEN, BOLA2, NHS, TMEM141, ASS1, P2RY14, CACHD1, PYGL, DPP6, NDUFB11, SGMS2, CILP, ZNF747, CRIM1, PIMREG, PKD2, MRPL18, ADAT1, SDCBP, HSPB7, KCNJ16, C6, MAGED1, SACK1B, SHISA4, DERL1, RBBP8, RAB23, GSDME, FEZ2, DISP1, TMEM33, ZFP36, GYPC, CPEB1, EMB, TIMP1, PHKA1, POLR2J, DOCK11, MTX2, CTH, RAD51AP1, TNF, MYO1C, CTTNBP2NL, MAP3K7CL, SCG2, GSDMC, ZNF217, GNG2, LRIG3, IFRD1, ZNF367, FBLN5, DNAH2, PDIK1L, CTSG, ENDOG, ESPN, ERFE, UCHL3, DPY19L4, GOT1, BPTF, RAB11A, LTBP2, PCNA, LYVE1, PIGH, XPC, TTC4, VCAM1, ARHGAP32, TOMM40, HS6ST2, VPS37A, SERPINF1, FILIP1, ARHGEF6, FLRT3, GRK6, ACAD11, IFT88, EIF2B3, RAB14, DONSON, SLC44A5, PAXIP1, HSP90B1, CPM, GLRX, PNPLA2, OXSM, GXYLT2, SLA, AGTR1, OSGIN2, CYP27A1, CDO1, CLGN, DENND4A, RAB38, CIART, CYP27C1, COA4, PGM3, FXYD6, MPEG1, GTF2I, GREM1, FASTK, UQCRQ, DEPP1, TMEM266, CDC20, TGFBR3, CPA3, SLC16A7, COA6, HPDL, MS4A7, PFAS, PLA1A, SCN4B, ABCG2, PDIA3, MAML1, COX10, CCDC86, CPVL, KNOP1, TMEM158

Column: pone.0273766.s002.xlsx-S2_Table-Gene_ID
Caption: total of 1960 DEGs were identified in older individuals when compared to younger counterparts (**S2 Table**)  Differentially expressed genes of musculoskeletal samples between older (≥ 60 years of age) and young (≤ 30 years of age) adults.(XLSX)  Click here for additional data file
Genes (1834): NKIRAS2, TMEM266, IDI2, FLRT3, TACO1, MRPL51, FRAT2, TMEM176A, LRIG3, ZXDC, DLK2, NR3C1, CLK2, CTNNBIP1, INSR, FCER1G, ARL15, UGDH, DOP1A, NARS1, SSBP2, C5orf34, PRL, ZNF711, UBFD1, RNF111, FCSK, PGK1, PLA2G7, ECSIT, ESRRA, GOT1, SCART1, MINDY2, COBL, NAP1L2, SLC16A4, CEP95, NMB, RIOK2, MAN1A1, SECISBP2L, DCLRE1A, CRADD, VPS37B, LIMS3, WDR11, MTF2, SELENOW, ZNF84, C12orf75, ENDOV, FXYD6, SLMAP, ZSCAN18, GTPBP4, NUFIP2, RIMKLB, DZIP1, DNAJB1, ADA, FHL2, PSTPIP2, NOP58, PCDHB14, ITPRID2, STRADB, KIAA0408, NPIPA5, DTD1, CLUH, SNF8, MIGA1, MED12, RPS18, FBLN5, MVP, BANP, GPAM, MYOZ1, ANKRD13A, TUSC1, OPN3, TMEM200A, PIGH, MED6, RERG, SAT1, CLCN6, PLSCR3, SLU7, DNAH2, CYP4X1, CPEB4, MROH7, TRPT1, ANXA6, RBM41, FAT1, SLIT2, TAF1D, SLC16A10, MYH8, NEMF, GID4, HOXC10, CLIC2, FAM107B, ADD3, SELENOP, RBBP8, ARID4A, ZNF227, RTRAF, RTN3, CUTC, RBM18, SLC37A4, IGFBP3, ORAI1, AGT, TMEM33, PGBD1, SLC35A5, NAA38, POLA1, MTUS1, ANKHD1, CTDSPL, NECAB3, MRPL35, MLF1, RALGAPA1, AGBL3, NCR3LG1, ZNF121, TOMM5, ACOT13, LHX5, TPSB2, HEXIM2, MPPED2, PET100, FIGLA, NT5M, ATP6V0E1, CIAO3, CPEB1, TMOD4, GXYLT1, ZNF582, TRMT13, AMPD3, RBM20, ADI1, WRN, PTRHD1, CCN5, ROGDI, SH3BGRL, DNAJA1, CES1, MRPL46, CYP27C1, COX20, FLT1, TPSAB1, FGGY, EXOSC7, MDM2, RPL3L, LRP1B, NDUFAB1, FOXO1, PSMD12, ZNF10, YAP1, CCDC186, IL17RB, SLC25A36, NEDD8, ITM2C, MRPS16, VDAC2, CCDC167, SLX4IP, WSB1, HSPA2, MDH1, EIF4EBP1, CTIF, SON, SAA1, INO80B, PAXIP1, TIMCC, ZNF367, HNRNPR, CLIP1, MRPS12, HCFC1R1, CYBRD1, TOMM40L, MVB12A, HAS3, WAPL, SNX14, STMP1, DBNDD2, TBC1D23, PUS10, STAG1, USP1, CTSO, UQCRQ, MYOZ2, C8orf44-SGK3, CCPG1, BEX2, ATP5MC3, PSMA8, CPB1, TMEM109, MEF2A, DCP1A, TENT4A, TNFSF13B, MCCC1, RBM12B, EPB41L3, OXCT1, HIKESHI, LUC7L3, FGF7, LRRC55, C6orf89, MCRIP2, API5, GLG1, NSMCE1, LOXL1, VEGFD, NDUFB9, FAM50B, ZNF585A, PERM1, YWHAQ, PREPL, CCT7, ZNF177, ZNF418, DKKL1, PFKM, AVEN, ZMAT5, FZD2, EME1, CHMP3, CRIPT, WASHC3, ZNF302, LEMD3, SH3BGRL2, GREB1L, ZMYM1, ANAPC4, FIBIN, C4orf54, DDX19B, KIF26A, PNMA8B, TIGD2, NUBP2, TMEM158, AAGAB, DPF1, ZNF721, GLOD4, CEBPB, MON2, MFSD8, TSLIG3B, PRPF38A, ZFAND6, ACTB, SGMS1, CBX1, RAB38, SPAG7, KDM7A, DPH2, KCNMA1, SPTLC1, NUMB, AGAP6, LGI1, MUS81, INTS2, CCNG1, MRPL48, PLA1A, AOC2, UNC13C, PRRX1, ANK3, RNPC3, POT1, SLITRK4, GDA, TRAPPC5, JAK2, UQCRC1, CACHD1, RADX, GLP1R, PPIG, SCN2A, CGRRF1, GPALPP1, SNX10, SPSB1, ZNF814, MST1R, ZFP36, TMTC3, LINS1, PALM2AKAP2, RNF139, RPSA, TRMT11, SHISA4, VN1R1, TRIM38, CILP, BAZ1A, HJV, CHCHD7, PDLIM1, CSF2RB, RNF115, CHST1, BCL7A, ABHD3, RALYL, KIAA1191, ADH1C, CASQ1, SIVA1, SENP6, ABLIM3, RGN, BRWD1, CLMP, HOXB2, TRMT10C, TOR1AIP2, CES5A, PCSK4, DEPP1, CD302, ATRX, CLN5, CLN8, KCNH8, SUSD1, MRPS17, ANAPC16, GGH, HOOK2, GREM1, PNPLA2, P2RY14, CLGN, SEPTIN9, ROBO2, COA6, PIAS1, C20orf96, REV1, HPS6, PRRC2C, SRRM1, PPP1R14B, TOGARAM2, PFAS, PDE6G, GTF2H5, TATDN3, ZNRF3, C3, PHKA1, AADAT, CCDC12, STX17, AIMP2, SEC14L5, SMIM20, PROS1, LUM, ANKRD36, PCDHGA4, MALT1, PCNA, MRPL33, C14orf39, RPUSD2, B3GNT9, PPIC, GYPC, THRAP3, EBF3, TRMT112, EIF3C, FBXL3, TSLIG1, ATP5PF, THBS2, SMIM26, CHAD, ANKRD11, ATN1, SERPINE2, CTSF, KLF5, ADSL, ADAP2, MBD4, NAP1L3, TNNT3, CHD8, UQCC3, HACE1, STK40, STAG2, ISLR, CCN1, SNRPD2, ATP5MK, EIF2D, RSF1, COL4A5, GLB1, LRRC3, RNF20, ATG13, NDUFA9, SRRM2, NOL8, MAGED1, MYPN, RALGAPA2, RFC2, FAM8A1, ISCA1, SYNPO2, PPP4R3A, ZNF222, PSMC2, NOP53, SLC26A2, DNAJC15, PDHA1, MUL1, GON7, ARL6IP5, NDUFB5, DNAJB14, SPOPL, KLHDC1, MTFMT, CYP27A1, SPATA1, HES7, LHFPL1, C6orf136, SPIN4, ABCG1, CDC20, PGM1, LPCAT1, LMO1, POU3F1, MORN2, ENPP3, ZHX2, SMARCAD1, RNF5, FAM114A1, PTGES2, TRIM51, MYOF, CALHM3, NHS, VEGFB, MTF1, ELAVL2, LRRC32, TRIM33, KYAT3, SIGLEC16, TUBE1, NOP16, ZNF747, TIMMDC1, RNF123, DUSP3, FAM171A1, ACAP1, TRAF2, PRKAG1, LRP2BP, SEC16A, SEC31B, SBF2, THTPA, HTR2B, NHP2, IL31RA, MEIS1, MAD2L1BP, CCDC86, C1QB, POMT2, ACAD11, SMTNL2, AKR1C1, CLEC2B, TUBA8, TLE4, SCGB3A2, MARK3, PPM1L, NGRN, ANKRD36B, LRRC39, ZDHHC2, GSDME, ADGRA3, SLC40A1, LRRK2, TMEM260, EIF4A2, STRIP2, CFAP44, PRIMPOL, DES, HINT2, SCAI, ZC3H7A, CPA3, S100A4, CDC5L, GRAMD1C, RAD51AP1, ATG101, TUBG1, ARHGAP32, IK, RHOD, RPP25L, EFEMP2, FAM13B, TCF15, RNF10, NKAIN2, RPL17, MIEN1, SLC71A1, ZC3H14, THUMPD1, ATP1B4, USP34, LIN52, G6PC3, SLC1A4, PAN3, HNRNPH2, UQCC6, SPPL2A, APCDD1, MS4A4A, METTL5, FXYD2, AKAP7, ABCA9, LIMA1, LUC7L, ACTR3B, MRPL21, UVRAG, RSL24D1, SHPRH, ERN2, AP4B1, POMC, COL1A2, RBM12, BICRAL, BRICD5, STXBP5, CWC22, MIB1, SLC38A6, ZNF32, SLN, GEM, GET4, TPPP, NUBP1, SMAD9, FAP, MTMR4, ICE1, ECPAS, SAP18, ATRAID, SDR9C7, DHRS7C, STX4, GRHPR, DNAJC5B, HNRNPU, ARCN1, SDR16C5, CIART, ANKRD13C, FGF19, APOBEC2, PTPRK, SLC16A6, MDM4, CCNJL, ATM, DRAM1, CTSG, IZUMO4, PHF13, TRIM73, PPIL4, OCEL1, NDUFC1, CYB5B, SCG2, COX4I1, PPP6R3, VCAM1, PRKDC, IGFN1, GPR176, MRLN, ANKRD10, TMTC4, RPA4, RPS3, ECM1, FGF2, RLIM, JCHAIN, PCDHB2, ACADS, NDUFB6, PABPC1, APLP2, FCGR2B, GOLGA6L4, F5, USO1, KCNJ16, DEPDC7, MRPL34, DLX4, PPP2CA, CD55, NDUFB11, GABPB2, RPLP0, XG, SLC18B1, XPO4, TNF, EFEMP1, STIMATE, SEPTIN10, GPATCH2L, SMC5, MAP3K7CL, NPL, DCLK1, ATG12, ATP8B1, RIMOC1, PRKRA, MYL1, NDUFA6, KAT6B, ANKRD13B, MGP, ZNF385B, RPL36A, REL, DNAJC28, SLC3A1, RAB23, DNPH1, SSBP3, SNX7, ZMPSTE24, PSMA7, CDC7, CDC40, DBF4, CTSB, FNDC5, ZNF559, WASHC4, ABCA5, AMHR2, ZNF654, CPED1, ALPK3, ZNF569, RALY, NOP14, TEX264, CMKLR2, PEDS1, DDR1, GAS2, ZHX3, MTFP1, CP, ETFRF1, LSM1, MAML1, PIGA, GPR137C, TOMM40, DEPTOR, PLXNC1, USP32, SLA, NDUFA3, MRPL41, AOPEP, GNG2, PRPF38B, SMARCA5, NPIPA1, NUP107, PPM1G, NDUFS3, SERPINF1, CCN3, ZFYVE26, ALG3, COX8A, NT5C2, WDR75, POLE2, THAP10, ZSCAN29, BMPR2, TPR, ENC1, KCNH3, VCAN, SACK1B, MAGEB4, PCM1, CTBS, RP2, HRH1, ATF6, TAOK3, COPS5, DPP6, SCO2, ARHGAP36, CCDC28A, HNRNPA1, LUC7L2, SLC25A12, FBXW2, SIPA1L1, PRADC1, PROX1, CKB, ATG4D, VEGFC, MYO9B, BHLHE40, FAF2, CPE, BNIP3L, MFAP4, MKNK1, PTTG1, EMB, RASGEF1C, PLAG1, APPL2, TCEAL7, ENPEP, PSMB10, FILIP1, RPL41, SLC20A1, COX7B, CETN3, PKDCC, HERC2, DYNLT1, RLIG1, ZSWIM4, MMD, UGCG, LCE1E, PCMTD1, BCOR, ACVR1C, SF3B1, DHCR7, ADH1B, AASDH, GALR2, STIM2, GNAZ, CDIN1, GSTK1, BCLAF1, CISD3, NUDT9, RNF217, LPIN2, OFD1, COX6B1, SNAPC3, MRC1, NAA16, SLTM, RAB10, PRG4, CTSS, FNBP1, NDRG4, NBR1, PEX19, DDIT4L, WIPI1, CRLF1, CXorf38, ZNF195, MPDZ, ERAL1, SEC23B, C15orf61, TAF5, FAM171A2, MARS1, BTAF1, EIF4A1, CBR1, NAXD, RERGL, RFX7, STK25, MSANTD3-TMEFF1, UBL4A, PAK6, FGFBP2, TENT5C, SCRN1, DENND11, DISP1, NAA10, DENND2B, ITGAM, MTRES1, NXF3, EOGT, ZMYM4, HLF, TMEM151A, ACADSB, DENND4A, LRPPRC, BBS4, PHYHD1, RRM1, LTBP2, NIT1, UBE2D4, ISOC2, SRSF10, TAL2, ERRFI1, ALPK2, RGS2, H2AZ2, EIF1AX, NEGR1, ZNF562, CENPX, COL21A1, FAM161A, ZZZ3, FANCE, WLS, ITGAV, CDC42EP1, NDUFAF5, ACTC1, HOXD12, C16orf54, FAM120B, TRIM52, UHRF1, RIIAD1, RPL30, SLC25A3, NFAT5, YKT6, MT1F, MRPL18, NUP58, DPY30, MAN2A1, TUT7, ZNF615, PKD2, EIF2B3, CATSPER2, GSPT2, COQ10A, PCDHGA8, FRA10AC1, CRY1, HBEGF, ADM, SLC25A13, SACS, PXDNL, TUBB6, MRPL39, EPDR1, MRPL15, RNASE4, DRD2, MRPS9, PPP2R3C, MYO1C, RTCA, MRPL4, RNF103, DNAJC19, ZBTB34, SLAIN1, PDZRN3, HCCS, ABRAXAS1, MTX2, RECQL, KCNA10, FUBP1, EEF1G, HSPB7, IMPA2, ANP32B, PRKAA2, LPO, CHSY3, MT1H, ENDOG, SLC44A5, SMOC1, TAF11, TACC3, TIA1, LRRC69, NUP85, C3orf80, NRF1, TTC3, C1QC, RYBP, SNRPA1, MAGED2, LEPR, MYOM2, TMEM9, NOP10, MRPS26, BTBD17, CCNH, TOP1, CXXC4, METTL21C, IL17C, FHL3, MMADHC, CTH, CUX1, RAB11FIP3, SLC25A4, CST7, HCFC2, NOX4, ETNPPL, CEP78, DHRS9, DHX57, HBP1, IFT88, ZMAT3, DONSON, RORB, C18orf32, LAMTOR5, ZNF217, SLC25A51, PLIN3, PRRG1, CMC2, CPTP, COG5, TBC1D9B, MEIS2, BPIFB2, PIMREG, RBBP4, CTAG1A, ZNF117, PJA2, PDE4DIP, CLEC11A, PYGM, ARRDC3, RYR3, BLNK, SIDT1, WNT5A, COPS7A, GPIHBP1, KLK1, GTF2IRD2, PDGFD, WASHC2C, H2AC14, ZMYM6, FAM174A, OARD1, TENT2, CDKN2C, PUM1, NAA25, UBE4B, GMPR, MTO1, DDB2, FHDC1, LRFN5, ZNF112, PAIP2B, PPM1D, OLA1, SELENOM, TMEM147, DIP2B, ETAA1, KDM3B, RCC2, IGDCC4, NME1-NME2, CD1D, GRK7, RILP, PLIN1, CCAR1, MTURN, LMOD1, PRR29, ZBTB20, EGFL7, PPP1R3E, GPBP1, CSNK1D, PPL, CD14, RBM25, GLRX, ZNF260, BEST3, AIDA, HSBP1, BIN1, PEAR1, OST4, JAZF1, BPTF, BAZ2B, RBM28, CNNM3, SBSN, PPP1R12A, MORF4L2, RINT1, SLC46A2, TJP2, CLK1, SLC38A1, STUB1, TMEM59L, IQGAP1, CDH23, ZNF782, MAMSTR, ETV4, KRT33A, INPP5B, CHCHD4, CTSK, GAPDH, CRY2, PI4K2B, ZBTB16, ICAM3, IL10RA, NDUFS4, MYH7B, NDST2, LZTS1, REST, GTF2H2, SEM1, KLHL8, ZNF76, GPR162, THAP4, ATP6V0B, SMCHD1, NANOS1, SDHC, GAA, NECAP1, TUBD1, ADAT1, HIF1A, GLRX5, IGSF21, USE1, SOCS5, CCDC69, CIDEC, TRIM55, SNAPC1, ECHDC2, CRYL1, DPH3, FMR1, FHIT, POGLUT3, IRS2, C1R, CDK5RAP3, ATP8B4, EZH2, TIMP1, JOSD1, SUGCT, RFK, APOO, MINDY3, LRRC3B, POLE, RAB4A, AMIGO1, LY75, PEX1, C10orf143, PRPF39, TIMM21, TUBB4B, MPV17L2, FNIP1, ESPN, RAB14, NDUFAF2, COA4, COX7C, SLF1, ARPP21, PAPOLA, AZI2, HOXC11, PLAAT1, TMEM237, ANKRD12, OSGIN2, C2orf69, FAM89B, TMEM11, SIN3B, IL15, CNOT7, HMGN3, PDE7A, MTRF1, SLC38A9, GSG1L, UPF1, PLPPR4, LRRC57, GPX3, OXSM, CPA5, RBM5, CENPU, FEZ2, GUCD1, ZBTB32, MS4A7, TIMM10, TMEM141, EBLN2, TRIM41, AKAP19, CCDC39, F13A1, CEP290, RILPL1, HPN, POLR2J, NASP, SP1, COL28A1, CSF1R, CHD6, LSM10, CHCHD2, USP11, TXNDC16, SLC25A26, SPPL2B, PDIK1L, ZNF358, ASS1, PMEPA1, DOCK11, RTN4, PCOLCE2, CCDC127, NR2C2, CLEC3B, TNNI2, DAAM2, HAUS6, COX7A1, CRLF3, ST6GALNAC2, DROSHA, EPC2, KMT2E, NUDT12, IGFBP6, TPPP3, PAQR9, RAB11A, PUS7L, WDR45, THAP8, ATP7B, CRNKL1, SLC7A6, SLC38A7, MRPS33, TIMM8B, EDEM1, HMGXB4, SDC4, EFCAB7, MYC, EDA2R, KCNRG, KIN, DERL1, ZNF441, LHFPL2, MXI1, EPRS1, ZNF174, SULF1, MTHFD2L, AHCTF1, CRYBB3, IRX3, PLPP5, BAIAP3, CYS1, CERT1, MED13, ZBTB41, SARS1, PLOD1, FBXO16, RFX6, CPM, DDX1, PSMD8, HSP90B1, PHF3, CIAO2A, CRIM1, GBP2, MRPL12, PLEKHA1, SFRP2, NR4A2, C3orf18, CTTNBP2NL, DGKG, SLPI, HSPB8, UQCR10, ELL3, FAM133B, NT5E, ADIRF, MAP4K2, PLGLB1, SPTY2D1, GINS4, NPNT, NXF1, MYLK3, CISD1, HPGD, SLC16A7, CYC1, NMT2, HMBS, CERS5, IFRD2, ARHGAP20, CDKN1B, DPP4, ANKRD6, MRPL36, PADI2, GSTZ1, EGR1, COMTD1, NINJ2, LNX2, MCM6, FOXO3, IDNK, GNPNAT1, DPT, PLAT, PYGL, BNC2, ARHGAP42, MTLN, AGAP9, CNST, SIRT1, LYVE1, CIRBP, OSBPL9, EGLN3, HPDL, MUC3B, ZNF432, CHCHD1, PPIP5K2, EVI2B, ENTPD1, TAFAZZIN, SUSD3, TSLP, TGFBR3, ERAP1, ESCO1, PAQR4, POLR2I, ZNF839, SESTD1, KANSL1L, RGL1, PIP4P2, SP4, TUBGCP4, ANXA2, PLXNB1, BLOC1S2, KCNS1, MLST8, C1orf122, OCA2, MLXIPL, RANBP2, TOPORS, LCP1, OR12D2, HSD17B7, YWHAZ, DBI, UCHL3, PIK3CD, GON4L, CEP126, CENPQ, COX17, SDCBP, LBP, SLK, OXLD1, UQCRFS1, UBXN7, PARM1, AURKAIP1, CCDC154, MORC3, CUEDC2, IFRD1, NRDC, U2SURP, ZNF566, GTF3A, ATP1B2, SKIC8, COX10, PDIA3, SH3RF3, SCN4B, ICE2, NDUFB10, ASCC2, CPVL, TIPIN, FLVCR1, RELT, HNRNPUL2, PARVG, EXOC8, REV3L, DHX36, HTRA1, GANAB, VSIG4, HCN1, HIGD1B, TLCD3B, HSD11B1L, GCH1, FMO4, NBPF10, ZNF770, CAMK2B, GARRE1, FAM3A, ZDHHC19, ZCCHC8, STEAP2, SERINC1, CASP1, GADD45G, FBXO8, PTCD3, ADAMTSL4, PPDPFL, ABCA6, H3-3A, PAM, CEP192, NDUFA12, MT1X, USP54, CLK4, ZNF404, ZNF606, PDHB, CNOT4, TSPYL4, NUP98, YTHDC2, A1BG, CHCHD10, LDAF1, ADAMTS5, CCT5, MAP1B, MGST1, XPO1, LGMN, POM121C, N4BP2L2, BTBD18, NEURL2, PEX5L, SUSD5, PLEKHF1, ATG2B, UQCC2, PEX13, SCG5, USHBP1, GTF2I, VPS26A, ACYP2, TOPBP1, MFAP5, ZNF426, TXNL1, C4orf46, TRIM22, ATAD2, DAB2, MRPS22, AVPI1, HOXB4, LDHA, RPS10, CDC26, ABHD14A-ACY1, DEXI, HPGDS, ZNF136, ARMC1, ALDH2, SCUBE2, PRSS23, MYBPC2, PTS, SRSF11, GPR183, SERP1, MTR, EIF2S1, MECR, VPS37A, ABCC2, NTAN1, TCEAL3, USP40, C2CD5, CCN2, DMXL1, KBTBD11, SSB, PIKFYVE, PTGFR, RAD21, PCSK5, GPCPD1, SNTA1, GPR137B, C6, ARSG, TRPM7, ADNP2, ISCU, POLB, SNAP23, DDX5, AGTR1, SF3B5, IL18, OMD, MAN1C1, MAP4K3, RASA1, ITPKA, BPGM, PNMA8A, C1S, KIAA0232, PRRC2B, MOB3C, GPATCH8, ARHGEF6, CMA1, GRK6, KRTAP19-1, ZNF706, PLA2G2A, PPWD1, PTRH2, HDDC3, HERPUD1, KIZ, ARMCX4, ANKRD23, B4GALT4, GXYLT2, KATNBL1, ERFE, CMSS1, FLRT2, LCOR, TMTC1, FLII, TAF15, DECR1, TRIP12, FMNL2, EID2B, RPL26L1, KLRC4-KLRK1, OTOF, BRSK1, KLHL15, BOLA3, AHNAK2, TIMM23, KLHL2, COL4A6, AK1, MSANTD2, IL33, ZNF274, GLCE, KDM4A, WASF2, SLC35F1, TERF1, GPR34, STRAP, FAM174C, PGM3, BCLAF3, RBM4, SIPA1, TMEM38A, FSTL1, ZSCAN30, NDN, ZDHHC13, PLGRKT, ATP8A1, TTC14, DPY19L4, THEM6, PPIP5K1, GOT2, CYSTM1, MRPL19, MRPS24, KRT10, KNOP1, KRT31, KCMF1, GNG5, FOSL2, TRPS1, RBM39, DDX24, CFAP161, C15orf40, KANSL1, MICOS13, MACROH2A1, ATPSCKMT, SOX9, PLTP, TMEM35A, RNF141, BCL6, CACFD1, CCS, C6orf52, EDN1, BTG2, SNX30, RRAGB, GSDMC, CST6, PTDSS2, ATP5MJ, FBXO31, MRPL11, ZBTB21, PGAM2, SEMA6A, PWWP3B, GPR137, SLA2, PSMB1, CTDP1, TUSC2, HTRA4, MANBA, RPS19BP1, SMUG1, GLRX2, ASB12, PLEKHG1, MAP1LC3B, ATP5F1D, RIPOR2, FUT1, PDCD6IP, ATF4, BTBD6, ANXA4, SPECC1L, EP300, SULT2B1, NMNAT1, PRAG1, PRNP, FBN1, SRPX, ZNF700, SSNA1, PDE4B, TLE5, DNAJC18, CHD1, DMRT2, CCDC3, FASTK, PER2, ESYT1, SAMD13, ST3GAL5, XPC, KLHL27, FBP2, ZFYVE21, RAB5IF, RNASE6, SUV39H1, DACT1, COX6C, MBNL1, NKRF, SGMS2, MRPL3, CEP350, MYLK4, ABCB4, ZNF285, SMC4, NCBP2AS2, SLIRP, LY96, ID4, NDUFV2, GTF3C6, UQCR11, CSRP2, MYL11, IGFBPL1, NUCB1, TTI1, CDO1, HAUS3, TMED1, CCNC, CLDN12, PAFAH1B1, ARHGEF9, EFNA1, ATL1, MECP2, SLC25A19, TSC22D1, SPDYE1, SDC2, SRP14, KIF3B, UPF3A, GUCY2D, ABITRAM, MCU, PGP, QKI, ZNF616, DNER, RPL23A, PHB2, NFYA, PCDHB5, DCUN1D3, TIGAR, TTC4, DMTF1, POPDC3, ASPRV1, C1QA, KDM5A, UQCRH, FAM222A, DSN1, AFG2B, LAMA2, PARP3, NOX5, SLC26A9, HERPUD2, TARDBP, PAN2, HS6ST2, UGP2, MYL12A, DIO3, NDUFS6, ZDHHC16, PSMA5, RSBN1, UBALD2, G2E3, TECPR2, RXRG, TFAP4, PLSCR4, PAAF1, SLC15A2, RCCD1, BOLA2, LEP, ZRSR2, EHBP1L1, GALNT17, MPEG1, NUDT21, ABCG2, CENATAC, EMX1, C1orf115, C8orf82, VSNL1, LYSET
